Paper: PMC12229648
Source: Rummagene, which extracts columns of genes from supplementary tables. Genes are given as human symbols even where the study used another organism, and not in the table's order.

Column: 12276_2025_1459_MOESM1_ESM.pdf-0-Unnamed_1
Genes (14): CCNB1, CDC20, E2F1, FEN1, KPNA2, MCM2, MCM3, MYBL2, PTTG1, RRM2, TK1, TOP2A, UBE2C, ZWINT

Column: 12276_2025_1459_MOESM1_ESM.pdf-1-CDK1
Genes (17): AURKB, CDC6, CDCA5, CDT1, CKAP4, GLA, H2AZ1, IRAK1, MCM4, MCM5, MCM7, MKI67, PLK1, RECQL4, TACC3, TROAP, TUBA1B

Column: 12276_2025_1459_MOESM1_ESM.pdf-2-NCAPG
Genes (17): CBX2, CDC23, CDCA7, CHTF18, COCH, CSE1L, HSPH1, KIF18B, KNOP1, LMNB1, MAD2L1, NDOR1, PAQR4, PKMYT1, RFC5, TEDC2, TTLL4

Column: 12276_2025_1459_MOESM1_ESM.pdf-4-Genes
Genes (8): ADPRS, CCDC137, JRK, LPCAT1, PABPC1, RNF220, SMARCA4, ZSCAN2
